Paper: PMC7057126
Gene lists read by software from the paper's tables and supplementary files (Rummagene). Names were converted to human gene symbols, whatever the organism studied; row order is not kept.

Column: MGG3-8-e1118-s002.docx-2-Genes
Caption: performed in the family. The primers were designed by Primer3.0 (http://bioinfo.ut.ee/primer3-0.4.0) Web‐based server (Table **S1**)  Click here for additional data file
Genes (40): ACAN, ANKRD11, BLM, BRF1, COL10A1, COL11A1, COL2A1, COMP, CRIPT, CTSK, DHCR7, FBN1, FGD1, GHR, GNAS, HRAS, HSPG2, IGF1, IGF1R, IGF2, IGFALS, IHH, LARP7, LIG4, LMNA, NF1, NSMCE2, PCNT, PDE4D, POC1A, PRKAR1A, PTH1R, PTHLH, RPS6KA3, SHOX, SOX11, SOX9, SRCAP, STAT5B, TRIM37
